Paper: PMC2732556
Gene lists read by software from the paper's tables and supplementary files (Rummagene). Names were converted to human gene symbols, whatever the organism studied; row order is not kept.

Column: 02-0206_FinalR.nxml--Genotype
Caption: Viruses representing 11 of the **2**  Frequency of detection of measles genotypes, United States, 1997–2001D6D5D4H1C2D8H2D3D2D7G2
Genes (7): DIO3, DIO2, C2, UBA7, ACKR2, MAB21L3, RLN2
